Source: Rummagene, which extracts columns of genes from supplementary tables. Genes are given as human symbols even where the study used another organism, and not in the table's order.

Genes (133): ABCB11, ADAM22, ANAPC1, ANGPTL7, ANKLE1, ANLN, ANO4, ARAP2, ARHGAP4, ARID1A, ATM, ATN1, BACH2, BCL9, BECN2, BRD4, BTF3, BTG3, CACNA1H, CAND1, CAPN1, CARD9, CCDC14, CD55, CDC23, CDC27, CDH22, CDRT15, CLVS2, COL21A1, COL22A1, COL4A2, CYP3A43, DCHS2, DCP1B, DNAH5, DYNLT5, EPHB1, ERBB2, ERICH3, ETS2, EXT2, FBN3, FBXL18, FIZ1, FLG2, FSIP2, GGT1, GIMAP1-GIMAP5, GLMN, GOLGA6C, GOLGA6L10, GOLGA6L2, GRM5, GYG2, HDAC5, HLA-A, HNRNPA1, IGFN1, IGSF8, IRF2BPL, IRF5, KCNA4, KCND3, KCNJ5, KIR2DS4, KNDC1, LOX, LOXL4, MAP3K1, MEGF6, METAP1D, MUC12, MXRA5, NBPF20, NBPF26, NCOA6, NPIPB15, OBSCN, PCDHA11, PDPR, PHLPP1, PIK3C2G, PKD1, PLXNB2, PNMT, POLN, POLR3GL, PPP4R3C, PRDM9, PRR23C, PRRC2C, PTPRK, PUM1, PXDNL, RABL3, RALGAPA1, RB1CC1, RBBP6, RBM33, RCHY1, RFT1, RFX1, RGS12, RRP1, SERPINB7, SIRT3, SLC20A2, SLC2A3, SLC38A10, SMAD7, SNX15, SOX1, SRGAP3, TBL1XR1, TDRD9, TECRL, TP53BP1, TRAPPC1, TRIML1, TRIOBP, TSC2, TTC16, TTC39B, TTN, USP6, VKORC1, WBP2NL, ZFHX3, ZMYM2, ZNF525, ZNF729, ZP3
Column: 109_2026_2638_MOESM1_ESM.xlsx-S3-Unnamed_7; 109_2026_2638_MOESM2_ESM.xlsx-S3-Unnamed_7

Paper: PMC12830444
